Paper: PMC5383967
Source: Rummagene, which extracts columns of genes from supplementary tables. Genes are given as human symbols even where the study used another organism, and not in the table's order.

Column: 12864_2017_3662_MOESM12_ESM.xls-Supplemental_Table_S5-Unnamed_1
Caption: and 55 in chimpanzee, macaque, marmoset, mouse and rat, respectively (Table 2, Additional file **12**)  Species-specific pancRNA-partnered genes. (XLS 64 kb)
Genes (87): ADAMTS3, ANXA10, AREG, ARL4D, ATG7, ATP2C2, ATP6V0D2, BANK1, BDKRB2, BMP15, CAMK2A, CAPN9, CBY2, CCN4, CDC14A, CDK5RAP1, CLASP1, CLPSL2, CLRN3, CNGA3, CPA1, CPEB4, CREB3L3, CRISP2, CRYGB, CTXN3, DAPK1, DCLK3, DCX, DOCK5, DRD1, ELF3, EXOSC2, EYA3, FRRS1, GEM, GJA8, GLB1L3, GPAM, HAVCR2, HIBCH, HKDC1, HLCS, HPSE, HPSE2, IL1R1, IL20RA, IL24, ITGA11, KCNMB3, KRT40, LDHC, LRRC43, MCTP2, MOGAT2, MYO1E, MYO3B, NECAP1, NFAT5, NME8, NOD2, PAQR5, PCCA, PCF11, PDZRN4, PLEK2, PNPLA5, POF1B, PRMT9, PTGS1, RHOJ, RNF157, SLC24A3, SLC28A1, SLC36A1, SLC39A12, SLC3A2, SLC6A2, SMAD4, SNTG2, SPACA1, STEAP3, STING1, TBX22, TRIM55, WAPL, ZMAT4

Column: 12864_2017_3662_MOESM12_ESM.xls-Supplemental_Table_S5-Unnamed_3
Caption: and 55 in chimpanzee, macaque, marmoset, mouse and rat, respectively (Table 2, Additional file **12**)  Species-specific pancRNA-partnered genes. (XLS 64 kb)
Genes (59): AQP8, ASXL3, BANF2, BTBD10, CALCB, CCDC180, CD5L, CEL, CHRNA9, CHST9, CPLX4, DPEP3, EIF3G, F13A1, FRMD7, GPBP1, GPR50, HSD17B13, INSIG2, IQCF1, KCNN2, KIRREL1, KLHL30, LDB2, LIPK, LY6D, MAEL, MUSK, MYSM1, NDST4, OCA2, OOSP2, OR52W1, OTOP3, PADI3, PCCB, PGPEP1L, PI15, PLPBP, POLR3E, POU6F2, PPEF1, RNF128, RPS6KL1, RTTN, SAXO6, SDR16C5, SELE, SERPINA12, SLC14A2, SLC25A20, SPATA24, SRI, ST18, STYK1, TESK2, TNFAIP6, ZDHHC4, ZNF648

Column: 12864_2017_3662_MOESM12_ESM.xls-Supplemental_Table_S5-Unnamed_5
Caption: and 55 in chimpanzee, macaque, marmoset, mouse and rat, respectively (Table 2, Additional file **12**)  Species-specific pancRNA-partnered genes. (XLS 64 kb)
Genes (66): BATF2, CARMIL1, CBR4, CCL16, CD300LG, CD74, CEP170B, CHRNA2, CLCA2, CLDN1, CPQ, CRTAM, CSRP3, CST11, CWH43, CYP1A2, DCLK1, DCTN4, DENND1A, DENND2C, DNAJC5B, DNMT3B, ETV5, GABRP, HTATIP2, IGFBP5, IL12RB2, IL13, IL22RA1, IL4, INO80B, INTU, KCNN1, LAX1, LYPLA2, MLEC, MTR, NCF2, NDUFV1, NEK10, NMI, NPRL3, NPY2R, NRSN1, PDE4DIP, PLEKHF1, PRSS16, PRSS27, PSMD7, RABGAP1L, RASSF3, RERE, S100A9, SLC17A7, SLC25A35, SLC25A43, SUCNR1, SYNE3, TECTB, TEX35, THRSP, TMC5, TREML2, TSNAX, TTC1, UBE2D1
